Paper: PMC4928884 (part 5 of 5)
Gene lists read by software from the paper's tables and supplementary files (Rummagene). Names were converted to human gene symbols, whatever the organism studied; row order is not kept.

Column: pgen.1006122.s003.docx-0-Gene
Caption: 50 genes with smallest gene-level p-values based on the gene meta-analysis are listed in **S3 Table**  Summary of top 50 genes with smallest gene-level p-values from the gene-level meta-analysis based on the DIAGRAM and GERA studies.(DOCX)  Click here for additional data file
Genes (47): VPS9D1, SLC2A2, GTSF1L, SOCS2, CALCOCO2, KCNH6, PTS, PDE3B, CDKN2C, IFT52, FEN1, DCAF7, SGK2, PLEKHA1, ZNF276, IL20RA, ZNF664, RAB1A, CWF19L1, YPEL2, CENPW, FANCA, RAI1, PLET1, CPPED1, BMAL1, YTHDC2, ATP5MC1, LIMD2, MAP3K3, UBAP2, CHUK, MACF1, CEP68, GIP, BLOC1S2, ACSL1, PABPC4, MYBL2, TACO1, PPP4R3A, GPR151, TMEM258, SNF8, EIF5A2, UBE2Z, SREBF1

Column: pgen.1006122.s007.xlsx-Pathway_1-Gene
Caption: the European populations were also enriched with T2D-associated genes in the eastern Asian populations (**S7 Table**)  Gene-level p-values of genes in the 10 pathways with unadjusted pathway p-values < 0.05 based on data from the AGEN-T2D study.(XLSX)  Click here for additional data file
Genes (628): TBCE, AACS, SCD, PARP12, CHAF1A, CLGN, VPS50, SNRPE, MEF2D, TSPAN5, PEX2, TRIM24, RRAGD, FGFR4, SCN8A, PLK1, CCDC117, TRIP13, PPM1F, DNMT3A, NELFE, HORMAD1, RAD23A, U2SURP, XPO5, SPATS2, RPTOR, TBC1D14, LOXL2, MCM6, COL4A2, UBAP2L, NCOA3, CLVS1, SHC1, OR2B6, HMGA1, TMPO, TYSND1, TCEA1, TCOF1, DDX11, PRDX1, KIF23, HRCT1, H2BC12, F13A1, HIPK2, AP3M2, MECR, RNF187, VARS1, BPTF, SOS1, NHERF1, SRXN1, PIK3C3, BAG2, NEK2, E2F8, ENTPD6, HNRNPA2B1, UCK2, HACD3, EIF4EBP2, LRRC42, CKLF, CD109, BEND5, PFDN6, TRMT61A, TUBG1, FKBP11, RPSA, CDCA8, IRS1, AFP, ANKIB1, IDI1, RTCA, ACLY, BMI1, ELMO1, NCSTN, TMEM106C, BLTP2, TRMT1L, MGAT4A, RNF213, MINDY1, RAMP1, SLC36A1, ALDH18A1, SLC29A1, SEMA5A, PACC1, TTYH3, THY1, DTD1, MYBL2, AKT1S1, HHAT, BSG, SF3B4, MAFG, GCLM, PUF60, H2AX, RNF43, ERMP1, ACTR6, TRIO, ELAVL2, GSTA4, CDCA5, CHEK1, FASTK, IFT81, ALDOA, DUSP12, ARID4B, CABLES2, RCN2, OLA1, KDELR3, NUP155, ONECUT2, RCC2, VIM, CWF19L1, CCDC88A, AKR1C3, TOB1, CAMK2G, ANGEL1, FLAD1, GNA12, SYTL2, UBE2S, ZNF322, STC1, PXK, LIG3, PTBP3, TSN, PPP4R3A, NUP37, PGP, ISL2, XRCC3, TMEM45B, SYPL1, PKMYT1, JPT1, HIF1AN, DEGS1, SMC4, CHML, ENPP2, SMARCA4, E2F2, S100A10, CAPG, LRP11, PIK3R2, TP53BP1, DIMT1, ZNF706, UGT2B7, POLR2K, G3BP1, TLCD5, ZCCHC17, MZT1, LPCAT1, TMEM97, PARP2, NDRG1, PSPH, DCAF7, DEPDC1B, CLN3, TXNRD1, NHP2, ARHGAP39, COLEC12, POLD1, RPS20, SNRPA1, RASSF3, AP3S1, SACK1H, MCRS1, TARBP1, ATRN, CCT5, EPS8L3, PBK, NUSAP1, RBCK1, PLOD3, CPAP, H2BC5, DTL, IL6R, GNB5, AGO2, RAP2A, UQCRB, TOP2A, LAPTM4B, ABCB10, XPR1, CCNA2, CAPN1, PODXL, OSTM1, AP1S1, KAT2A, COL5A2, BPNT2, TDP2, KIF20B, ARF3, ZWILCH, MPZL1, GMCL1, RPRD2, CENPU, LAMA4, NCKIPSD, FBXO45, SH3PXD2B, NUCKS1, ANKRD27, RTN3, BUB1, PLXNC1, RPS19, NHSL3, ILF3, NEMP1, PRUNE1, PTGFRN, TUBG2, ZNF704, CEP55, C1R, KLF13, KPNA2, SLC39A1, BCAT2, UXS1, NUP205, NEDD4L, URM1, CDK4, NPM1, CD46, ENAH, GNPAT, BAIAP2L1, GDAP1, TRAIP, NUP133, SERPINB3, CUTA, REG1A, ACOX2, SPARC, IGF2BP1, CDKN3, RECQL4, HMMR, RFX5, MCM3, KLB, YWHAZ, UBA2, RAB3GAP2, CD34, MSTO1, RHOC, DLG2, DEK, PTPRF, RBM12B, PTGES2, WASF2, TBL1XR1, CLPTM1L, UCHL5, ZNF451, NPR1, MTDH, UBXN2B, ZKSCAN1, SNRPB, PLK4, SQLE, GON4L, STK24, XPOT, NLRP2, KPNB1, MTSS1, PPOX, CDKN2C, HLTF, TNPO1, MRPL42, PIGC, GPNMB, XTBD1, HMGN2, TAF6, CPD, STMN1, PRCC, USP30, STC2, PPP1CC, MSH5, DAB1, TMEM65, AGRN, CPNE1, CDCA7, TBC1D5, MSI2, HGS, E2F1, HELLS, IRF2BP2, DIDO1, ADSL, RHBDD3, DYNC1H1, DONSON, ITGB3BP, POFUT1, XPO1, DKK1, DENND11, STXBP6, TBC1D13, VWF, TP53I3, ARFGEF1, ABCC6, RDH10, PPT2, INTS7, TK1, COL7A1, NDRG3, PRKAB2, DCK, TMCC1, NEU1, UBE2T, USP21, TUBA4A, DDOST, ARNT, TPR, SUPT16H, HDAC11, CDK1, RPL30, UBE3B, IARS1, BBX, MAD2L1, PHOSPHO2, PRRC2C, EXTL3, APH1A, SMG5, VAT1, MIS18A, ZDHHC14, ESCO2, ZNF652, ILF2, CENPM, ANXA2, RHOQ, MBOAT7, NCAPG2, CCDC34, PIEZO2, CAP2, PAFAH1B3, MYO5C, PEA15, UBE2C, SVIP, GPS1, ITGA2, TMEM98, CEP85, RBM15B, TUFT1, BAIAP2L2, GRN, RPS5, UBN2, BUB3, CLSTN1, PTPN14, CDC20, RPS16, PTTG1, RRM1, IGF2BP3, SESTD1, WNK1, ORC3, MAP4K4, DUSP26, FHIT, CBX2, KDM5B, LMTK2, ACAP2, H2AC6, SLC1A4, GPAA1, CDK7, HJURP, PRKCA, SMG7, CSNK2B, DVL3, DLGAP5, SAP30L, TMCO1, SLC38A6, CLK2, ASAP1, RAB11A, RB1CC1, CENPF, MCM5, LARP1, BTN2A2, HPS4, DUS4L, LMNB2, H4C3, BAK1, PCNA, PRIM2, TYMS, ATP6V1H, NQO1, NUDT1, TIMCC, OSBP2, EFNA1, BTN2A1, PRKDC, CEP192, PRIM1, CD47, ACACA, H1-0, CPLX2, GRAMD1A, UBE2Q1, MAVS, CDC42SE1, XPO7, THOC5, NFYA, PDGFRB, SLC26A6, HTATIP2, MAPK8IP2, CEP97, CDC45, COL1A2, ELOVL5, BOLA1, UBD, TROAP, PXMP4, RMI1, TSEN54, TUBA3D, ARFGEF2, LPGAT1, HIC2, CS, NCAPD2, MAL2, ESPL1, CDC25B, SELENON, COPS5, SNX27, HEATR6, CTSA, CYRIB, LYZ, DPM2, UBR5, CENPQ, MTX1, CBX1, SLC6A13, ARMC1, CASP2, GMNN, CRTAP, ASF1B, ABCF1, EZH2, NUPR1, ARID3A, L2HGDH, COL4A1, MYCN, PRPSAP1, RAB11FIP1, ADGRF1, TMEM237, TADA1, PTK2, ZIC2, ATAD2, AGO1, ERI3, CDC6, CUL7, ONECUT1, IP6K1, GRINA, SPP1, TCF4, SAC3D1, FANCG, PHF21A, CCDC14, TOMM20, ZWINT, TP53BP2, NUF2, JMJD4, RBFOX2, ARL4A, PPP2R5A, STK35, CCT4, FADS2, LSM4, H2AC25, IL21R, CREB3L2, ZNF512B, PLCG1, VPS72, ADAM15, NCOA2, NME5, PYGB, SLC22A23, USP1, PAK1, SCYL1, CNIH4, LBR, RER1, GTF3C3, NOTCH3, SKP2, RGS5, GARRE1, MAZ, HSF2, TUBA1A, EIF3E, NME1, TPX2, KNTC1, SLC39A10, EHMT2, NF2, COL15A1, ACBD3, UBE2M, NAP1L1, RRM2, CDC25A, RAD1, SHKBP1, GPSM2, CALR, GAB1, SLC26A2, MAP1B, SHISA4, CANX, WASHC5, CPSF2, ETV4, SOX12, ZNF852, DLG5, PAX8, ARL2, CCDC93, ABL2, SLC38A12, TPD52, RNF157, DGCR2, LSM14B, CLPTM1, SEZ6L2, BLZF1, PEG10, MXD4, ETV1, PIK3IP1, PTP4A3, RHOBTB3

Column: pgen.1006122.s007.xlsx-Pathway_2-Gene
Genes (56): D2HGDH, NETO2, IVD, GIP, PDK4, NIBAN3, DHRS1, CCDC88C, TTR, THOC1, CAP1, SGK1, IGFBP7, HAL, BUB1B, VPS39, TCHH, ADI1, TUBGCP4, CLDN8, ARSK, MTREX, STOX2, ZNF266, RGS5, FANCF, AFG2B, GDAP2, RALGPS2, VCAM1, P4HA1, SLC15A2, SATB2, CAMK2D, USP53, PPARGC1A, DNAJA4, HSPA1B, TP53, HSPA1A, NFE2L2, OIP5, NUP62, PPIP5K1, SLC22A15, PER1, TTC3, LRIG3, HSPA4L, RNF187, YTHDC2, HAUS2, SULT1C2, H3-3B, ST6GALNAC1, MCC

Column: pgen.1006122.s007.xlsx-Pathway_3-Gene
Genes (239): ACSL1, ADH4, TPMT, ALPL, SORL1, FOXO1, SREBF1, CTSO, RNASE4, LONP1, ITPR2, ACADM, SLC10A1, ABCB4, ADK, IMPA1, HAAO, PPP2R1B, BTD, ALDH3A2, CP, DECR1, AKR1C1, FXR2, C8B, CYP3A7, ASL, HSD17B4, ECI1, PTGR1, AGL, AMT, COL18A1, APCS, DRG2, GCHFR, RBP5, SELENBP1, AQP7, GSTA2, IDH3A, BLVRB, SPAM1, CTH, MGST2, TMOD1, PAPSS2, TGFBR3, F11, KLKB1, MYO1E, SLC7A2, ITIH4, PCK2, SPARCL1, NHERF2, SERPING1, ZNF160, ACADSB, SDS, CNGA1, F2, CRYAA, KMO, ALDH1B1, RHOB, AMFR, ALDOB, GPX2, SMARCA2, TDO2, GPX3, PTS, CXCL2, FKBP2, BHMT, SHMT1, ASS1, C4BPA, ATOX1, APOA1, ACY1, CYP2J2, IL32, TJP2, IFIT1, GOT2, SOAT1, MAPRE3, BDH1, C1S, INSR, PCCA, SLC23A1, SERPINA3, EDNRB, ITIH3, GGH, FANCA, IL6R, PLCG2, PKLR, QDPR, SOD1, GCH1, DAO, SOD2, ACAA2, SRD5A1, SDC1, NNMT, CYP2C9, MME, IGF1, AZGP1, HGD, POLD4, FGG, SHB, ACOX1, HMOX2, CFH, PROS1, FMO4, BAAT, TOB1, F5, SLCO2A1, ACO1, FLT4, SLPI, MTHFD1, ATP5PF, ALAS1, SERPINA6, NDUFV2, ABCC6, PAH, GSTO1, RARRES2, NRG1, BPHL, FGB, CPA3, NFIC, UQCRB, LPIN2, HADH, SBDS, CYP21A2, GHR, ABHD2, TMBIM6, MMUT, CD14, SLC6A12, CFB, GSTZ1, ARHGEF12, DPAGT1, IVD, LCAT, CPB2, EPHX1, EHHADH, ARG1, ALDH4A1, AGXT, PLA2G2A, NFIB, SELENOP, MSMO1, SERPINC1, CD302, GLYAT, COX5B, SLC2A2, IQGAP2, CSTB, CRABP1, ALDH1A1, PCK1, TCEA2, GPT, SULT2A1, KCNJ8, PGM1, ADA2, VSIG2, APOH, SDHB, PCCB, MYLK, EPAS1, CPA4, ACOX2, CES1, TINAGL1, PDK4, CYFIP2, ITIH1, ALDH7A1, ICAM3, TST, SLC23A2, CYB5A, C1R, EGFR, DNASE1L3, APOC4, FH, ISG15, CBR1, PLG, CPS1, ATP5F1D, PIK3R1, PON3, ECHS1, ADH6, HPD, LPIN1, SLC6A1, EMP2, C4A, CRYM, ETS2, MT2A, NFKBIA, ALDH2, ARSA, BLOC1S1, ANXA6, CA2, CYP27A1, ALDH6A1, SLC35D1, CAT, RIDA

Column: pgen.1006122.s007.xlsx-Pathway_4-Gene
Genes (505): TEAD1, SGO1, ARHGAP18, PODXL, CYP26B1, ANP32E, TRAIP, ERAL1, PRR11, ISY1, HELLS, PKMYT1, GPR19, E2F7, CLSPN, LDHB, MNS1, ZWILCH, RRP12, DYNLL1, WDHD1, LPCAT4, SPC24, NSL1, CTC1, CDC45, GNL1, LIN54, TIMELESS, E2F1, POLE2, PTN, THYN1, NMRAL1, MYBL2, KIF23, CKAP5, JAK1, PTPN6, ATAD2, SKA3, TBL2, GINS1, IFFO2, BLVRB, DLGAP1, RFLNB, XRCC1, HAUS3, NCAPG2, TAL1, RFC5, SLC29A2, CCND3, MCRIP2, AURKA, UTP25, NOC2L, SLF1, LRR1, FBN2, CENPL, ZNF367, GFOD2, POC1B, ZC3H4, CBR3, CASP3, MCM8, STAMBPL1, TRIM59, MMS22L, SMPDL3B, RAD54L, FOXM1, RECQL4, PTGES2, EME1, LARP7, PEG3, ARHGAP19, KIF20B, TYMS, KIF2C, XRCC2, BORA, SASS6, RCC1, SART3, TTLL4, IMPA2, PSRC1, FBXL18, MKI67, SKA1, CHEK1, CDCA7L, PDSS1, PAFAH1B3, NEURL1B, SACK1D, NKD2, SPC25, CENPM, FANCD2, MTSS1, CKS2, UHRF1, CDCA7, NDC1, DUT, HASPIN, BEND3, NUP43, CEP70, IQGAP3, L3MBTL2, HAUS6, LSM2, HAT1, CENPE, RAD51, GINS2, ANGPTL2, GAP43, MELK, CPNE8, HAUS5, MTLN, ETAA1, ZBTB12, STIL, ECT2, RDM1, ADGRL2, CDC20, TPX2, CACNG4, SERPINE2, RPA2, UCHL5, DCTPP1, MDP1, ASPM, SRGAP2, DEPDC1B, CDC25C, TGIF2, ORC1, PLK4, CDCA8, RFC3, MAD2L1, CCNF, SUV39H2, VCAN, MAP2, HJURP, TTF2, CENPN, BATF3, NLE1, CENPT, PXYLP1, HMGB2, PBK, SEPHS1, CEP152, RFC2, MCM3, MIS18BP1, TAF4, HIRIP3, ROCK1, SAMHD1, CTDSPL2, HYLS1, IGF1R, CLIC1, CAND2, PTGR1, LYAR, SPRED2, KITLG, RSRC2, LPIN2, SLC7A2, KIF22, ARHGAP11A, CCNA2, RRM1, TPM1, CEP192, DEPDC1, LIG1, JADE1, RNF26, NUP37, NUP210, INSYN2A, NFIB, FAM111A, PTTG1, POLA2, PABPC1, VIM, NCAPD2, RBL1, CDC6, DBF4, POLD3, RBBP4, KIF18B, OSBPL3, CDC7, AIDA, MYBL1, HOXA4, RAD18, SRM, HAUS4, ALAD, POLE, NSD2, PPIH, TRMT61A, H2AX, NCAPH, ANKLE1, PMS2, RAD50, ANXA1, MCM6, BOK, SHMT1, LMNB1, FAM110A, ZC3H8, CENPQ, MREG, SPDL1, CDCA5, ANKRD24, CDKN2C, TONSL, PIDD1, HAUS8, GRWD1, CIP2A, AKAP12, KPNA2, USP1, POLR1H, KIF20A, CKAP2L, AEN, NUP107, FANCA, SKP2, LASP1, CCNB1, RRM2, NUF2, CDT1, TOP2A, ERI2, CKAP2, LIMK1, CREB5, PDLIM1, ISOC1, DCAF7, PLK1, BIRC5, CIT, FBXO5, ANKRD6, HIRA, BUB1B, INCENP, TESC, LIN9, SLC9A5, FIGNL1, H2AZ1, TBC1D31, ESCO2, E2F2, POLD1, TAF15, RACGAP1, NOLC1, PTOV1, WEE1, IFIT2, MXD3, SNX25, DNAJC9, FANCI, RIF1, CCDC18, AAAS, CHTF18, LSM5, SNX7, FMNL3, KIF18A, TIPIN, SPATS2L, SFXN2, ATAD5, FN1, GTSE1, EXOSC8, FSTL1, SKA2, STAG1, PPP2R5C, CENPU, ODC1, BRCA2, PASK, KNTC1, MEF2C, ASF1B, S100A4, TK1, ID1, CHSY1, CEP55, HSPB6, PBXIP1, DDX11, SGO2, BUB1, FAM234A, CDCA3, CCNE1, SERTAD4, GJC3, VRK1, MCM2, RC3H2, SHQ1, LDLR, CENPP, DDAH1, TTK, WDR76, STMN1, CCNK, NEMP1, NCAPG, ADAM23, CDCA4, PRIM2, HDAC4, CCDC77, PDZRN3, MCM10, ANXA2, UPP1, ZFP41, LSM4, PALLD, OIP5, EXO1, PHF19, HAUS1, ELOVL6, DNA2, DLGAP5, LIMCH1, SMC2, VOPP1, MATR3, CENPK, DDX20, CHAF1B, FGFR3, MTFR2, TROAP, VARS1, CEP89, PHF1, CENPF, EMP1, ADGRG6, ITGB3, PIMREG, NASP, SHCBP1, MCM4, DTL, PIF1, SPAG5, STUB1, RANGAP1, TMEM107, IER5L, ATOH8, UNG, NT5DC2, WDR62, MIS18A, JPT1, TCOF1, MCM7, SPARC, MAP3K20, RRP1B, TDP2, MCM5, LANCL2, IFRD2, TAF5, PCLAF, PSMC3IP, UMPS, UBE2T, SIVA1, CDC25B, TERF1, ALDH16A1, CDCA2, SNX22, PALB2, TMEM97, CASP7, AURKB, SMC4, MAD1L1, MRE11, SF1, XPO1, SLC1A3, PLEKHO1, SLC25A10, FEN1, TMEM109, GMNN, DNMT1, EZH2, SALL3, TRPS1, MSH6, NUP133, CENPH, NUCLEOLIN, DNAAF2, HMMR, KIAA0586, NUCKS1, NDC80, DOCK5, PA2G4, SPPL2A, CCNB2, UBE2C, NES, STK17B, GOLT1B, GEMIN2, MCMBP, GEMIN5, SMO, NOP58, RPA1, H1-10, CSRP2, TRIP13, NCAPH2, NEK2, CHEK2, FIGN, ANKS1A, PMF1, GPATCH4, NUP54, ZNF704, MYB, THAP12, PRIM1, CDK1, CCDC34, DUSP12, ASPH, ZRANB3, NUP85, CDK2, WDR90, DSCC1, GAS2L3, ESPL1, PLAGL1, DCTD, PAWR, CDKN3, PPARGC1B, GPC6, NET1, ERBB3, CENPA, GEMIN6, LMNB2

Column: pgen.1006122.s007.xlsx-Pathway_5-Gene
Genes (265): SCO2, OSR2, GCH1, BTBD2, GLS, MAZ, SHOX2, LIN37, SULT1A1, TUBA4A, TP53, TMBIM6, RPS6KB2, MCM5, NR4A1, SQSTM1, RSL1D1, NCLN, MRPL28, PLD3, PPIE, MLLT11, GET3, HOXD9, SERPINH1, TYK2, EPOR, ASL, CDC6, RNF40, SMPD1, PVR, ITM2B, GAS1, FKBP1A, NAT1, JUNB, PRPF4, BUD23, RNF103, TRIM25, BRMS1, MYBL2, IGFBP6, GRINA, HAUS3, STK25, PSMC3IP, GDI2, S100A13, PITX2, PCNA, HYAL2, FGFR3, TMEM109, PKMYT1, RABAC1, SDF2, RHOB, GRHPR, ZNHIT1, IFI30, IFITM2, BSG, ERGIC3, CCNG2, CREM, ATP6V1F, NFKBIE, SAP18, TP53I3, CLK3, PCDH9, AAMP, NOAZFP, BRD2, E2F1, ARRB2, RPUSD2, FBXL14, PDCL, ATF3, CDC34, TMED1, SIGMAR1, NDUFV1, MAT2A, AP2S1, SIX1, PLEKHO2, ALDH1B1, TUBB3, NPRL2, DAXX, SLC25A4, RPS15A, PLTP, NFE2L1, NXF1, CBR3, TRIM13, NCDN, RPN1, HLA-F, CBX2, SHMT2, RBM4, PPP2R5D, GSTP1, EWSR1, TNFRSF10D, TPBG, OGFR, PDLIM7, CCNE1, LHX2, CBX4, HNRNPU, SMPDL3A, CNP, CTSV, CREBZF, TST, CYP1B1, CREG1, CSRNP2, MED6, CLTB, CYB5R1, MDK, MFAP3, ECI1, MCM4, RGS2, PTPN11, GLUD1, ACAA1, GSTT1, RFC5, BAG1, EFNA1, RAB8A, GNL1, TOB1, PDAP1, ABCF3, CEP68, PSMB10, EIF4EBP1, BTG1, TREX1, DGAT1, HLA-E, PER2, SNRPA, CTH, ABCB6, TFAM, U2AF2, LY6E, ZKSCAN1, NDUFS7, PLPBP, CCDC85B, MPDU1, ZNF263, NCBP2, TK1, GLUL, RFC2, PNRC1, NPTXR, HEXIM1, CLCN2, ARPC4, DNASE2, TMX4, BAK1, NOP2, OGG1, PLCB3, MRPS12, MGAT1, C2CD2L, MBOAT7, ERBB2, NME3, AP3M2, CDKN2C, SLC1A5, IRF1, SELENOW, MBD4, FDXR, EIF3I, THBS1, LMF2, SYNM, BTG2, TNFSF9, KCNJ4, TBCC, CDT1, ZNF510, BAD, HSPA1A, ZFPL1, ALAS1, TERF2, EEF1D, GCAT, CYB5B, NEU1, CDK2, MOAP1, STX16, UQCRC1, TCIRG1, FADS1, HLA-A, TPM2, TYMS, UROS, MVD, FAM8A1, GALNT2, TRIAP1, ACYP1, ALDOA, DUSP3, ADO, CLK1, PSMC3, GPRC5B, TM7SF2, THAP3, PGF, GABARAPL1, RBM38, PSMD8, SMARCD3, OAZ2, ABHD14A, SHMT1, SPR, PNP, SAC3D1, CDO1, HLA-G, EPHX1, ISG15, ESS2, RELA, CCND3, ICAM3, TRIM21, FRAT2, UROD, CASP3, IL11RA, CEBPD, HSPA2, PAFAH1B3, PPP1CA, IFIT1

Column: pgen.1006122.s007.xlsx-Pathway_6-Gene
Genes (18): KLF9, ZFAND5, KLF2, GOT1, TIPARP, UCK2, MYO1E, EPHA2, PLEKHA1, LMNA, GPD2, ARID5B, SCHIP1, CSRNP1, MCL1, JADE1, SLC2A2, SGPL1

Column: pgen.1006122.s007.xlsx-Pathway_7-Gene
Genes (112): GJB2, SEC24C, TJP1, VPS37A, TPD52L1, AP3S1, SEC31A, GJA8, VPS4B, COPB1, CHMP2A, MYO6, AP4B1, SH3D19, SH3GL2, DNM2, CHMP3, COPB2, SNF8, CTSZ, CPD, ARCN1, CHMP2B, PICALM, CHMP5, SEC24D, GJB5, BLOC1S6, DNAJC6, TSG101, CHMP4C, SORT1, GBF1, TPD52, AP3B1, GJB4, GNS, FTL, CLTB, VAMP2, GJA1, NAPA, AP1S1, CLTCL1, AP1B1, VPS28, SRC, VTA1, GJB7, ARFGAP1, AP1M2, HSPA8, GJB6, AP4E1, CLTC, CLTA, DTNBP1, SNX5, DAB2, VPS36, GJC1, GJA9, VPS25, RAB5C, VAMP8, AP2M1, GJD2, SEC13, DNASE2, FTH1, SNAP23, CHMP4B, STAM, SAR1B, M6PR, STX4, GJA10, GJA4, IGF2R, VPS37D, VPS37C, AP1G1, GJB3, SNX2, SEC24B, CHMP6, SNX9, GJA5, UBA52, TGOLN2, AP1M1, COPA, TFRC, RPS27A, GJC2, PUM1, GJD4, DNM1, SNAPIN, STAM2, CHMP4A, VPS4A, COPZ1, TXNDC5, BLOC1S1, SEC23A, GJA3, COPG1, HGS, ARRB1, ARF1, CHMP7

Column: pgen.1006122.s007.xlsx-Pathway_8-Gene
Genes (256): NAPA, ARPC1B, LUC7L3, NMT1, ACSF2, HAS2, SPAG8, ASH2L, ZNF304, NUDC, ZNF211, MYC, ZNF146, RPL13A, TAF4, SCRIB, TAF6, XYLT2, CASKIN2, VPS28, SLC12A9, GNB2, STRN4, MBOAT7, SNAPC1, AP4S1, PDK2, PHB1, ATP6V0A1, SARS2, ID1, NTAQ1, ZDHHC24, KDELR1, FAM117A, COX11, IRF3, PON3, NME1, AP5M1, NPR2, EEF1D, ICE1, NKIRAS2, GRN, KPNB1, TUG1, DKKL1, ITGA3, NSF, SDHA, RPS9, SPOP, NDUFS6, OPLAH, UCKL1, AP2S1, ORAI2, PPP2R5D, KTN1, ARPC1A, RSAD1, ATP5MC1, SNRNP70, MAP4K1, PRELID3B, TLN1, WASHC5, C5AR1, BRD9, CYP3A5, WDR3, CPSF1, GSDMD, CDC27, ZNF134, ZFTRAF1, GYS1, FUT1, CEP72, PHF20L1, HIF1A, ZNF419, EPN1, NUBPL, NPAS3, PLEKHG3, ZNF460, RIOK3, PNPO, PARP4, SLC26A4, GPATCH8, RPS21, SIRT2, CRCP, SYT5, ANXA13, ADGRA2, MAFK, PRPF6, EIF3K, STAT5B, SLC66A3, BMP4, PAK4, BET1, EXOC3, MPP2, HNRNPL, ZNF623, DUSP3, TPM2, ZNF573, LRRC59, SMARCE1, ZNF580, PRKD2, PCTP, CREB3, ATXN7L1, PRMT1, SPAG9, ZNHIT1, SS18L1, CMAS, UTP18, SLC35B1, DBP, MAD1L1, RCN3, ZGPAT, PSME3, NOSIP, NFKBIB, SAMD4A, DDT, BAX, CNOT3, HEXIM1, CBX1, CNPY3, TBC1D31, KAT7, RNF38, ZNF787, EZH1, RAB5C, SYPL1, ARHGAP5, LSM1, MYL6, WDHD1, COA3, LMTK2, SMURF1, ZNF444, SNX11, GRWD1, NR1H2, AOC2, NPEPPS, RPL18, ZNF652, DERL1, MTMR6, DLD, ZC3H3, PDCD6, CLTA, TMEM8B, YTHDF1, ACTR10, ASL, DOCK4, CASD1, PLOD3, RGP1, GSTT1, KCTD7, NDRG1, ASNS, KRT10, ATP5F1E, TMUB2, NSD3, DPF1, CBLL1, PLEKHA4, LPCAT1, PAF1, MRPL13, NUP62, ARHGAP35, CABYR, BRF2, EAPP, EPN3, PRKCH, DLGAP5, MAPK1IP1L, OSBPL1A, ANKRD40, TTF2, TAF2, MYL10, RETREG3, PDK4, G6PC3, PON2, AARSD1, KLK13, U2AF2, SPATA20, TCFL5, TMEM94, GPAA1, ACLY, SNX6, SNF8, ZNF331, SLC52A2, DGAT1, RNF6, ZNF264, FBXO34, SLC25A13, SLC1A5, SCFD1, OSBPL2, EXOC5, PSMD8, SDHAF3, NBR1, PTK2, TRRAP, PPP1R3D, UPF3A, TPD52L2, NPC1, MICALL2, NUCB1, RPL27, FIS1, ZBTB1, LIG1, ZKSCAN5, HLF, CYRIB, LAMA5, EHD2, INTS1, ARFRP1, RNF139, RUVBL2, MPP3

Column: pgen.1006122.s007.xlsx-Pathway_9-Gene
Genes (169): IGFALS, BCHE, ETFDH, SCD, MLXIPL, LASP1, PFKFB3, RNASE2, LGALS12, PPP1R3C, EHD2, BLCAP, IGFBP4, TPP2, TFRC, ACACA, CD8A, VEGFA, CYTH1, SH2B2, NID1, PPP1R8, ACAA2, EPB41L2, RCC1L, DLAT, ECH1, YWHAG, UCP1, CDH5, ECI1, RBBP4, ACO2, CP, GALNT2, PPARGC1B, DMAC2, MYO1C, PPP6R3, SORBS1, QKI, ACSL1, PTPN14, P2RX5, NIPSNAP3A, FABP4, RASSF3, TMEM14C, PTGES2, TMEM45B, DNM2, CA13, GRB10, PPA1, PCMTD1, TSPAN17, NR1D1, LAMA4, NID2, COX7A1, UBE3A, SFXN1, TUG1, GOLPH3, GPAM, IDH3B, PRELP, EIF4G1, MPZ, TNS1, ST6GALNAC5, PRKCE, HIPK2, GPD1, REEP6, ZFAND5, KCNB1, BCAT2, SLC25A10, ACAD9, CIDEA, TMEM109, PEX6, EHD1, STEAP3, TIE1, EXTL3, PLIN5, CSPG4, APOC2, CCNK, DBT, TBL1XR1, WEE1, HLA-DQA1, BPNT1, SEH1L, IMMT, ETS1, PYCR1, LIPA, ATP5F1D, KIF1C, UBE4A, SH2B3, EPAS1, COQ8A, AKT1, PRKACB, KLF15, CARHSP1, ACVR1C, KCNK3, CUX1, LMTK1, GM2A, NOTCH4, SUCLG1, ART3, CISD1, NFIC, ATPAF2, PDK4, APLP2, AKT2, KCNK2, HSPG2, DDX6, GYS1, MTARC1, ACSF2, RAB5B, LPL, FABP3, MLX, CAVIN1, ACLY, EDNRA, SOD3, LTC4S, CCN1, STOM, EHHADH, CSNK2A1, SLC25A35, NDN, PAQR4, MBTPS1, BMP1, TPSB2, BLTP3A, ANXA8L1, MTCH2, PDK1, ADRB3, ATP6V0A1, MAPK8IP1, SOD2, ACAT1, FSCN1, PDCD6IP, LRP5, ZNF106, JAG1, MCRIP2, PER3, LETMD1, AHCYL1, ERAL1

Column: pgen.1006122.s007.xlsx-Pathway_10-Gene
Genes (338): COL5A2, NECTIN2, ZNF148, INSIG1, BRCA1, AKR7A2, BUB1, EXO1, DAAM2, CDCP2, STAT5B, ZDHHC18, SBNO2, CDC25A, PCSK6, NHERF1, PHF2, ITSN2, FBLN2, ACOT7, TAGLN2, SNX5, CCL16, ERBB2, POP7, CDC25B, TMEM125, H1-0, MGAT1, AURKA, PRSS8, ATAD2, ACSF2, JPT1, NES, FLVCR2, EPHX1, TJP3, EBF1, HEYL, PELI1, RNASEH2A, SH3BP5, ORC1, IDO1, RASSF5, EMP2, POC1A, NID2, MGP, SLC1A3, MINK1, SLC44A2, VPS37C, GSTM4, MNS1, CDCA8, CDKN2C, TMPO, NTRK2, ADAM19, PATL1, PREX1, HIP1, ENAH, CDC7, KIFC1, KLF9, ATG9B, PITX2, RAI14, SMARCA4, CES2, VASN, CENPN, PMP22, PMM1, KLHL6, FABP3, TRIP13, CLN3, DAB2, TK1, PVALB, CISH, EFNA1, PDXP, COL4A2, CAMK2G, ACOX3, YPEL3, DBI, CLIC4, SEC13, MYL9, IL32, PDGFRL, CDK1, SH2D2A, PAPPA, C2CD2L, NUDT1, LGALS1, TIMP2, GEM, MAP3K14, ARHGAP15, KIF2C, CCL13, SLC17A5, KIF21B, PRRC1, CENPE, MAN1C1, TCF25, CDCA7, NFE2, SACK1D, RELL1, RGL1, GCN1, GINS2, PPP1R12B, B4GALNT3, MYBL2, KIF14, BPGM, BLVRB, DAG1, THBD, CDT1, E2F1, SLC26A6, KDELR2, CERS2, RASSF2, LOXL2, GSTM2, TOP2A, ADAM15, DCLK2, ABCF2, CENPF, ALDH8A1, CLDN4, RAD51, NCKIPSD, CDK9, ASAP1, RHBG, DLGAP4, RCBTB1, PDE1A, ST3GAL2, PSRC1, AMOTL2, COL18A1, ACTN1, MAL, RGS16, PDGFRB, CENPU, MYLK, CELSR3, CDCA2, MACROH2A1, PAFAH1B3, MNX1, HCLS1, UCK2, MELK, BCAT2, ALAS1, TNFRSF11A, ABI3BP, ERBB3, FERMT3, HTRA3, DEPDC1, DQX1, NDRG2, SFMBT1, ZWINT, MOCS1, SEC24A, RPS27L, DYRK2, CIT, FILIP1L, CCNB1, NEDD9, S100A4, CCNE1, MCM5, FYN, TRAIP, SAE1, SLC12A2, PLK1, CTPS1, POLE, SLC46A1, AKAP12, RCC1L, NSD2, PALM2AKAP2, RRP1, TNK2, DNM1, NFKB2, ZNF703, UBE2C, CCNB2, GPX3, CDCA4, CHAF1B, STMN1, CGN, ARHGAP30, SUSD6, GPA33, SQLE, PRUNE1, MAP1A, CENPA, LAMA4, MT1G, ICAM3, TFRC, NRP2, CAPG, SMURF1, WDHD1, HMOX1, XBP1, PIK3AP1, HMGB2, APLNR, NUP62, PRG2, PSMA1, TTC39A, DLGAP5, GTSE1, BID, CDC45, NUPR1, CTSA, TMEM97, SPCS1, TEAD2, RAD54L, SPATA13, COX17, RRM2, CXCL1, APOBEC3B, ANXA6, RUBCN, MCAM, GNB3, PDXDC1, PYCR1, NEU1, BIRC5, KPNA2, ILF3, IER2, HSD3B7, SELL, PMM2, CD80, NR4A1, PIK3C2B, MCM8, KIF23, PSMD11, VDAC1, ARRB2, SGO2, H2AZ1, APIP, ACSL1, TMEM108, TNC, RBL1, CA2, CTNNBL1, CREB3L2, SRGAP2, CHDH, COL15A1, HMGCS1, SYNGR2, CAMK1, IL17RB, NEK2, CDC6, PTTG1, PLK4, BLTP3B, PHF19, PSMB4, BIRC3, RFC3, ITGB7, CCN1, LGALS2, SUN2, PRRX1, NEURL1B, ST8SIA3, EZH2, SLC43A3, TRIM11, MCM6, RACGAP1, KRT23, MOBP, IL2RA, PLAC8, NCAPG2, SLFN11, CASP6, P4HB, RAB17, HDGF, TOMM34, PEA15, ENO2, HSPD1, NAV2, PPP1R14C, TUBA1A, AMPD2, AP1B1, DEDD, MTHFD2
